Paper: PMC8419915 (part 1 of 2)
Gene lists read by software from the paper's tables and supplementary files (Rummagene). Names were converted to human gene symbols, whatever the organism studied; row order is not kept.

Column: 12863_2021_984_MOESM2_ESM.xlsx-D0VSD14-Unnamed_1
Caption: muscle samples at the four developmental stages, 4115 genes were detected in terms of |log**2**  Additional file 2: Table S2. List of the identified differentially expressed genes (DEGs) from the pairwise comparisons
Genes (2230): SF1, RAC1, MYL6, SH2B1, SH3BP5, ENTPD2, CRTAC1, PCNA, PAAF1, EBF1, TPD52L2, AHSP, PINK1, PRDX6, XAB2, SLC25A33, ITPKC, PYGO1, PELO, CBX2, SPARC, KCNB1, CENPS, SLC26A6, GPC2, DOLK, BOP1, CTPS2, ARL8B, CIZ1, RET, ULK2, CTSO, FAM43B, PGK1, RASGEF1A, SPIDR, PTPRS, SMCR8, GRINA, NOP2, DACT1, TECTA, CHURC1, RIPPLY1, TTC38, CMTM3, NOM1, FAM167B, BRIP1, CDON, FIP1L1, C1orf174, BAG6, EIF2A, NUDT19, PRPS2, CUEDC1, PRR5L, CCNB1, LAYN, TCEA1, SLC22A23, EBF2, KLHL29, SLC3A1, CHFR, ARHGAP36, TMEM62, KCNC1, YIPF3, MKLN1, SMG9, AGL, TSPAN9, PPP1R35, DIPK1A, THOP1, DRG1, PGM2L1, KCTD15, TMEM127, MFSD1, DRG2, SP1, RSPO3, MTUS2, FAM169A, EIF3H, FHIP2B, MCM10, WNT5A, SMC4, CAPN6, TEX10, MTOR, EGF, CRAT, AATF, MARK4, UVRAG, MECP2, FBXL17, MTHFD2, TLCD2, RECQL4, MLST8, STARD13, TRIM54, APLNR, ZBTB1, BSDC1, URGCP, C20orf96, SAPCD2, TTF2, METTL3, BBS5, DDIT4, IQGAP3, ABCF1, KAT8, FBXO7, GSTA4, PLPP6, GRB10, MVK, PHC1, SLC8A3, B4GALT2, KCP, FHOD3, VCAN, G0S2, AGT, TK1, SMAD9, PURB, CHD4, SOX8, ASPSCR1, NDUFS1, TRIM55, ARFGAP3, KLHL13, DDX10, POLR1A, NR1H2, KBTBD11, SERPINF1, SLC16A5, DZIP3, DUS1L, ASXL3, TRAF3IP3, CENPE, IKBKG, NCOR2, UBXN4, REEP6, ALDH1A2, VIPAS39, MYL3, NETO2, SUCLA2, KIF22, LOXL1, PRXL2B, STIL, ACTB, LRFN5, SCRN2, PBK, MAPRE3, RTRAF, NT5C3B, N4BP1, ATOH8, RAD21, TP53I13, VRK3, SEMA3D, HSBP1L1, GRM2, CCND2, MEIS1, CEP55, CPE, SEC24D, RGMA, MYH14, F2R, SRPK3, RABGEF1, SFXN5, ADGRA2, GPATCH3, GFRA2, NCEH1, PDCD6, SULF2, COQ5, RTN4RL1, RGCC, PCYOX1, PRSS36, ZNF865, MTPAP, DMD, PCDH12, BMPR1A, CFL1, SACK1H, ETF1, RGL1, GTSE1, SLC38A7, PCSK1N, PLEKHM2, MYO9A, SDC4, MRPL36, MARCKS, DBI, FOXK1, NELFE, LHFPL6, LZTS1, RRP12, RRP9, ADAMTS12, ARID3B, AVPR1A, TEDC1, SYT12, FOXO4, FADS3, ABHD11, ZNF787, LRRC41, PON3, STK33, DGKD, EIF2B5, PRMT8, CHTF18, RXRG, HSD17B12, CD63, CASP3, FAM110A, OLFML2B, RTCB, RPS6KC1, FAM111A, LGR4, UCP3, ZXDC, AIMP2, MAGIX, ABCB8, POLR3C, GORASP2, CCL21, REXO4, KRI1, SORL1, CCDC28A, RETREG1, DYNLL1, SLC2A4RG, MAP2K2, NFKBIB, CFL2, MAP1LC3A, SORBS3, NID2, WNK2, ZNF574, EHHADH, SNUPN, FASTKD4, ABCA8, MGP, SOAT1, UBL7, SLC6A8, PHF1, ACTR8, LAMB1, ZKSCAN5, RGP1, CCT4, ASB11, NES, SLC16A8, TIMP4, OSBPL11, IKZF2, NPHP1, TRAIP, CNIH1, LRRC36, MKNK1, ABHD5, SCN4B, INKA2, POFUT3, PSPH, UTP18, MACO1, CCDC85C, DTX4, RASGEF1B, PPP1R3B, TDRD10, SF3A3, ACSS1, TEKT1, ZBTB12, CDO1, NDUFC1, LIMA1, MATCAP1, DDX24, TPK1, ZFTA, NUSAP1, UBXN2B, PRSS12, TEX9, SRPX2, ANKRD13B, ART1, TINAGL1, SLC6A13, UTP4, CDT1, STMN1, NPR3, ZNF853, SF3B2, ADAMTS2, VCAM1, MRPS28, ARHGEF10, RMI2, EMID1, VEGFB, MCF2L2, PSMA6, DNM1, TNFRSF12A, RELT, COL16A1, NOLC1, CTNND1, SFSWAP, SMYD1, BRPF3, TSC22D3, CKAP2, TLR6, BEND7, FNDC3B, EXOSC6, TMEM205, ME1, TGFBRAP1, ASB2, MLEC, KARS1, ITGA7, FAM161B, PTGR1, CYB5R4, MISP3, BSN, ZNF227, ERBIN, CCDC71, MIIP, SSRP1, SYT2, SLC48A1, ACSL4, MAX, SLC34A3, CA11, MSRB1, TOM1, PSMD6, RAPGEF1, ENO1, CD2AP, MAP3K5, LRRC66, GALNT7, PKNOX2, VASH2, CTSD, SLC20A2, TRIM24, P2RX7, ZNF408, WTAP, NAV2, PALLD, KLHL4, COL6A6, VPS11, EXO5, M6PR, TMT1B, CCDC22, NELFB, HMOX1, CAPN3, TRAF5, SHISA2, PGS1, WASHC1, LINS1, ATF4, LRRN4CL, PRR12, AP2A1, MBP, TCAF1, RNF41, GNA11, MPDZ, PLIN4, SNRNP200, FASTKD1, INKA1, H1-0, KCTD2, GLUL, RELL1, ALDH1L2, CD93, XRN2, ALG14, EPN3, SCD, SERPINH1, NAA60, TMSB10, NUFIP1, MAN2C1, TTC9, SUN2, CTXN3, MAFG, PPP1R27, TUBG1, HEATR5B, WDR53, GSTK1, CDCA8, POLE, KCNH2, GZF1, SQLE, RRAGC, LOX, TCF25, DPP9, EXOC3, PNCK, RAB2A, ITPRIPL2, LRP3, COG2, KIN, CTNNA3, ADPRHL1, B3GNT9, SLC19A2, HIPK2, OSTM1, CCDC158, FKBP5, IGFBP5, GTPBP2, SMIM3, XPO5, INHA, SH3BGR, MRC1, STX18, GINM1, ARPC2, ALDOA, GNG2, SGTA, MSMO1, WNT9A, CMYA5, KIF20B, PRPF6, ACOT7, MYOZ1, UBIAD1, CABLES2, ZC3HC1, CDIPT, WIPI2, STARD4, LBH, RNH1, PLOD2, NYNRIN, MAGED1, ADAMTS1, FAT1, SUPT3H, SFRP4, CTF1, DET1, NRN1L, MYOM3, GPX3, AHCYL1, WBP2, L3MBTL2, PRRX1, REPS2, TIGD5, TOLLIP, LRP10, NMNAT2, FAM171B, PPP1R3D, ADAM22, CDC37, COL1A2, PRICKLE3, PRKD1, SPRED1, HOXA4, ABHD4, ATP6V0B, ENPP1, PGBD5, MYL9, ITGB1BP2, RPL36AL, CENPW, DOK3, TCF4, USP7, SLC7A8, GEMIN5, TROAP, ECHDC2, COL5A2, POP7, TANGO6, DCLK1, HAS3, LAMB3, MYOD1, CAB39, PCDH17, GPCPD1, MAN2A1, PCSK9, PRMT7, SERINC2, ARMCX4, TFPI, TRAPPC2L, SLITRK6, FXYD1, HLTF, C2orf68, RIOK3, FGL2, FNDC1, IQCE, ATP5MC3, CCDC88A, NFKBIL1, ALKBH4, SEL1L3, MYH8, SLC12A8, POC1A, ISCA2, ADAMTS16, HIBCH, ACOXL, NSFL1C, SMC2, NAPA, POSTN, AGTRAP, PCIF1, SOX4, RMC1, DEF8, APBA3, SNED1, STK26, PRSS27, PLCD4, ERRFI1, ESD, DEDD, NACC2, ALPK3, MRLN, VPS26A, UBE2T, IMPA1, COQ7, FN1, ZNF385A, TSPAN3, TEF, PIM1, BGN, PPP1R15A, CKMT2, PCOLCE, IQSEC3, GNAI1, UBE2R2, ART4, RND3, UBOX5, PENK, ATAD2, LAT, KIAA0586, ADCY2, SLC66A1, FBXO40, CREB3L1, RBP5, RFLNB, TMEM184A, TWF2, ASB12, FOXD3, MTSS1, FAP, LRRC39, ADAMTS7, ANKMY2, KLHL30, KCTD4, NUDT22, RPS6KA5, TUSC1, AHCYL2, LIMK1, FLYWCH2, HABP2, RIPOR2, ZNF598, NIPSNAP3B, RNF19B, CRY2, GPR146, KLF11, DAZAP1, SPIRE2, KAZALD1, PIF1, PFKFB1, NT5E, EIF4EBP1, VAPB, HTATIP2, MED8, RXRA, SRPK2, GPAT4, ADAMTS6, IGSF10, ZFYVE27, QSOX2, ARID5B, RBMX2, TMEM35A, TSR3, ASF1B, CALCR, TMEM140, BOK, RHEB, MT-ND4L, NDRG2, HGS, DNM1L, PNRC1, TMC8, ORC1, CCNB3, RARRES1, CTIF, COMMD9, ASNS, IMPA2, AIFM2, PEG10, CDKN2C, RHBDD2, NCAPH, SLC37A4, FRMD4A, IL21R, IL33, CYSLTR1, SKP2, LAMA5, NEO1, SAYSD1, RTF2, PAPSS1, BCL2L13, DMPK, HSF1, BLTP3A, TPM4, RDH16, HASPIN, GJA1, LIAS, LRFN3, CBX4, LSS, HNMT, HS1BP3, TOP2A, RADIL, ACAA2, ADAMTS17, CALHM5, CCDC174, C1QTNF2, KCMF1, PLA2G4A, LIPE, ALDH1A3, RNF6, LGR5, H2AJ, PIK3C2B, ADORA1, C10orf71, MAFF, JAKMIP3, HOXD4, MYEF2, GINS2, TSC2, ZNF18, FAM124B, VRK1, ITGB6, NABP1, MED15, HCN2, ST6GALNAC6, CDCA5, XRCC5, MXD3, CLCN7, RRS1, IL6ST, TMEM145, CBX8, SRARP, BCAS3, TNC, TOR1B, YRDC, THAP5, FANCA, BAP1, ADGRL2, POGLUT3, ARHGEF39, ZNF7, GPATCH1, FUZ, NATD1, RNPEPL1, LRRC75A, DMAC1, FKBP9, FAM111B, BNIP3, OLFM1, SEMA6D, REXO5, EIF3F, MMAB, SPC24, YWHAQ, PTCH2, F2RL2, C1orf21, MS4A7, TRIM3, NEU1, COL17A1, SFXN2, GLTP, POLR1G, NUDC, NELL2, EMILIN1, SAR1B, VARS1, NXT1, UNG, PCID2, TRIM63, DHX37, ADAMTS20, LRRC3B, RBMS1, CSNK2A2, EXTL3, PLBD2, MACROH2A2, KLHL28, HELLS, TMEM248, C3, CSRNP1, COL14A1, FEM1C, SGO1, TMEM167B, EFTUD2, UBE3C, XIRP2, MCM5, AZIN1, GANC, GTPBP4, E2F2, DEFB1, ANK1, DTNBP1, PAM, PHF14, UBE3B, DAPK2, UBE2E2, COL5A1, ME3, OLFML2A, PITPNM1, KLHL23, ARRDC2, ALAS2, AKAP9, ANKRD66, NPLOC4, NCAPG2, CHST2, ZNF335, PPP3CC, PRKCZ, IGSF3, SLC60A2, PPL, PREP, TYMS, SLPI, GMPS, CAVIN4, TM9SF2, ANAPC2, NFE2L1, LYSMD1, FNIP2, NPC1, AP3S2, PFKFB4, ART5, CLSTN3, FBF1, DDI2, DHTKD1, STON2, GLI4, LPAR6, GLRX3, ABCF2, CALCOCO1, SRI, WDR91, NAP1L3, GREB1, SYNM, HLF, JARID2, BRMS1, CAPG, MKRN1, VPS16, NAP1L1, FILIP1L, NCKIPSD, GALNT1, SACK1D, PITPNC1, TFEB, COPS2, PLEKHH1, LRCH3, COL3A1, SNAPIN, SPEF1, UBE2H, SCNN1A, MT-ND5, PPM1B, ASPM, PPP3CA, CNKSR2, AHI1, ZNF277, POLR3E, UNC5CL, DCTN2, CDCA7, UHMK1, AFG1L, NPRL3, GALNT15, PHTF2, CAMSAP1, CYP2B6, EIF2B4, TSSC4, SORCS2, FHIP1B, DDX28, CENPF, ZNF622, BBS7, MAF, NFIX, SLC10A3, MYLK4, NOS1, SMIM19, CUL1, ADRA1A, SEC24C, TCAP, STK40, RASIP1, ST8SIA5, GDPD2, SSR2, PPP2R3A, ASB8, IL27RA, PYCR1, CC2D1B, CCNQ, CHMP4B, MAP4K3, VIRMA, NCAPG, METTL8, TET2, PIM3, PLIN1, SDHAF1, CDK5RAP3, PAG1, PARP8, EGFL6, FAM131C, PKM, RIMKLA, VWA7, MTFR2, UBQLN1, SOX12, EPB41L2, AFAP1L2, MAP1LC3B, RBFOX2, CD40, TMEM86A, MIS18A, CASQ2, FST, KCNT1, BLM, HIRA, ROGDI, SPON1, CBX7, DNAH7, RASL10B, FITM2, BTBD2, PWWP3B, ATG9A, PTPA, RBP1, EIF3E, EFCAB14, KBTBD12, ZNF385D, RNF185, DDX49, GADD45G, PHB2, ASAH1, MATN4, LSP1, CCSAP, PACS2, PER2, SLC35D1, EFL1, DIAPH3, ACOT4, YBX2, PSMD3, MANEAL, VTI1B, ZGRF1, IGFBP6, HS3ST6, GRIP2, PDGFB, DPYSL3, TMED3, PALD1, STAB1, SPATA20, MMP23B, E2F8, TIGD4, ECM2, CENPI, CENPN, SMPX, GNA13, PITPNA, MAPK8IP1, PSMC4, GLCE, OPCML, FTSJ3, RP9, ARL10, COPS3, CNKSR1, FOXO3, ITSN1, DUS4L, AGO2, CILP, LIN7B, COL4A5, PLCD1, TNK2, KIAA0930, SPTAN1, CDIP1, GUSB, KIF21A, HSD11B1, RILPL1, BUB1B, B3GALT2, MSRA, FSTL3, GEN1, ASPH, ZNF496, KCNAB2, LTO1, C12orf57, NIM1K, DDIT3, TNIK, SGCA, COL15A1, IGF2R, THRSP, IP6K3, TOP2B, EMILIN3, RIC3, UBR3, PTP4A3, RAB9B, UBASH3B, RCOR2, PHF19, LRRC2, GGT5, IL6R, KCNE5, ESCO2, DAB2IP, EFHD2, COPG2, SMAD1, ZNF628, CDH11, PIGY, ENPEP, CROCC2, ESS2, PFKM, EIF4B, E2F1, CMC2, DNAJB2, TAF5L, DAGLB, B9D1, PAIP1, NRDC, ABCD2, AAMP, KCTD13, COL1A1, WDR81, CENPB, UST, PI4KA, FBXL18, ACADL, ADAMTS19, SCLY, GPR157, NOB1, ANLN, MFSD11, STRBP, NMT1, PEX16, LRRC26, POLR2I, PDGFRA, CLCF1, HOXB9, TMUB1, ARL6IP5, CYB561D1, ZNF646, USF3, COL8A2, RETREG2, SLC7A10, TPX2, MUSK, ANTXR1, NUF2, DUSP19, HHIP, EFS, PDCD4, MMP24, ZNF444, MKNK2, PIMREG, CKAP2L, PYGM, CRYZ, CARNS1, ZSCAN25, ECHDC1, GAK, SEMA3A, SRF, CSPG5, YIPF7, SLC2A4, TNNT3, FBLN7, PSMC1, CRTC2, HMGN5, PHF5A, UBE2C, TNNI2, DUSP10, SNX8, GCN1, LMNB2, ARHGEF19, SLIT1, TGFB1I1, KLF15, PTPRD, PES1, TTLL5, DCBLD2, MAGEH1, GMEB2, SH2D7, KLHL42, SLC7A6OS, REPS1, CTHRC1, WDHD1, ZNF48, MYL5, DDX11, KDELR3, AURKB, PPRC1, CRACDL, UTP3, PPFIBP2, ZDHHC9, LONRF3, PSMB1, NPM1, TIAL1, MIGA2, EIF4EBP3, PODXL2, RNF214, AK1, MTBP, DYNLRB1, CENPA, DGKQ, NPM3, AKAP12, USE1, HOXA3, WDR5, ELL2, SFRP2, PDZD2, RAMP1, GRAMD1A, CTSA, CYS1, NRG4, CDC6, GPX2, KIAA0513, EPB41L3, EZH2, NCLN, MOB2, JMJD6, KIF18A, HSPA4L, PSMA7, UBAP1, DDX20, STYXL1, ARHGEF26, FASN, GKAP1, FBXW7, GGA1, GET3, RGN, MACIR, ECPAS, ST8SIA2, CDK14, PLXDC2, KCNAB1, SPSB3, ZFP1, PAWR, DHCR24, CEBPB, RNF126, MBIP, SLC4A11, RASGRP3, NARS2, TSHZ1, USPL1, THAP4, JOSD1, PAQR4, TMEFF2, EEF2, SKAP2, CHAF1B, FKBP7, PDSS2, AUP1, PWWP2B, RASD1, LURAP1L, KLHL31, EHD4, SMYD2, HBB, CRISPLD1, JRK, HDAC11, EBP, SYMPK, CHEK1, INPP5B, FLII, DSTN, THSD1, PLEC, STRN4, TUBGCP6, AGTR1, LPIN1, TBC1D1, CCDC160, DFFA, ID4, PAF1, SLCO2B1, ZDHHC3, ZNHIT2, GATA3, FLRT2, ANKLE2, PHAF1, PHF21A, CAMLG, CCNDBP1, ELOVL7, MCM6, TTK, KIFC1, NFATC1, RABL6, NAMPT, MLLT6, FLT4, FASTKD3, REEP1, OMD, MAN1A1, OPTN, ATP5ME, PIP5K1C, SLC45A4, FANCC, RASSF7, ARV1, SSC5D, FXYD2, C3orf18, RAD23A, SPC25, GTF2B, LRPAP1, RRP1B, DCAF12, PRR11, APIP, APLN, GINS4, DPY19L3, RFNG, SPOPL, PKIA, FGF6, TREX1, OBSL1, PSMD2, BYSL, CCDC9B, GFM2, TMED4, RNF144A, SCN3B, BEGAIN, ACSL3, GLT8D2, FSTL1, RGS6, CILP2, FANCD2, DLGAP5, NEIL3, LDHB, CENPO, NEU3, SBK3, MTO1, PDXP, ZNF641, RP2, TCEAL9, NPNT, RCN1, FAM50A, STK39, FREM2, FBXO31, GAS2L3, REX1BD, CYP7B1, CEP250, CLDN11, CLMP, THY1, RFC2, GPX8, ZNF579, RALGAPA2, CARNMT1, SECISBP2, HDAC8, GCGR, RPUSD4, CEP170B, BAHCC1, CPQ, APBB2, TIAM1, SERTAD2, NRBF2, POR, ADAMTSL1, FAM184B, FOXO1, GID4, ARHGAP24, PRKAB2, TNFRSF19, RAB32, CLN6, HSPA2, WDR55, RRP8, ADCY9, OPHN1, AP5B1, EPB41L4A, LTBR, PITX2, PPFIA3, TUBA8, MEST, AMPH, EIF3L, ZNF3, MAGEL2, GOLIM4, CA14, TMEM266, CMBL, SH3BGRL, RBL1, DMWD, VTI1A, PSMC5, ALAD, NAV3, B4GALT3, NVL, TRIB1, HDGFL2, GFUS, ANKDD1B, ENHO, RTN4, ADAM33, COQ8B, FKBP14, DAAM2, RRBP1, PVALB, ITGA6, DIABLO, MAD2L1, FGF10, PPA1, UTP25, CIPC, SLC6A12, SPATA24, LRTM1, MYBPH, CTSF, CCDC60, LAMTOR1, COX19, SGO2, PRSS35, CDIN1, TPT1, LITAF, PCYOX1L, ZER1, NHSL1, CARM1, TOX4, SLC3A2, ZIC1, PANX2, INIP, SNIP1, DNPEP, SORT1, WWP2, ABI3BP, TTC8, FRS3, DNM2, TMEM222, CCDC71L, FGFR4, NEK2, ZEB2, SESN3, PLCG2, HDAC9, TAPT1, RAD51, CDC25B, RNF122, THOC5, EXOC6, LMNB1, RGSL1, CRYM, MICAL2, ACTC1, ZNF134, COL8A1, LRP6, SLC25A24, MANSC1, PSMC3IP, NFKBIA, COX7B, SKIC2, WASHC5, LDHA, KLHL36, TEP1, CRABP2, CPZ, CCNF, MRPS2, SLC22A17, SEMA3C, SAP18, EXOC8, DEPDC1B, DDRGK1, CDCA3, UBXN6, PPP2R3B, PSMC2, TET1, PHGDH, AS3MT, CAMK2D, ABCF3, CD34, NSMCE1, EIF4A3, SNX18, FDX1, IGF1, PSMD11, HMOX2, GADD45A, CHN2, BMP5, DNMT3A, ANPEP, SLC25A38, FOXM1, ZBTB7C, RPP25L, DPYSL5, MAOB, PSMC3, ZNF282, NRTN, DYNC1H1, TAS1R1, PRKAG2, UHRF1, ATP6V1C1, ETV1, NALF2, VASH1, DES, PI15, RAB15, MLXIP, STARD3, DYNLRB2, KCTD12, USP36, TEAD2, DBN1, FRMD6, COL11A1, C1QTNF6, NCALD, CDC50B, KIF20A, TOM1L2, GNG10, CNNM4, MEOX2, ZBED1, PLEKHF1, ISG20L2, TTC7B, DZIP1, MMP16, MS4A2, CASQ1, E2F7, KLHL38, TPD52L1, SGSH, CABIN1, GPR173, CRABP1, TAF4, RCBTB1, CENPT, ADD3, NMRAL1, MVP, VIT, KLF5, FIGN, SLC4A4, TONSL, KLHL41, XKR5, HOXD3, PPARGC1B, YJU2B, ERCC1, FN3K, VILL, FAM114A1, GNPDA1, CEP170, TLE1, TMBIM1, TM7SF2, SNX29, MAFA, SART1, PCARE, NUP210L, TTYH2, HAPLN1, WHR1, MASTL, GNL2, ADGRB1, MYBL1, CACNA1S, APOM, BUD13, COPS8, ZNF16, KIF18B, PTGES3L, FBXW4, EPHA3, CENPH, BCAT1, MMD, GHR, MTPN, MGST3, KLHL22, GADL1, DNAJC1, PSMD13, TMTC1, BTBD6, IGFBP3, ZNF274, PGM1, PLXDC1, KCTD17, LRRN1, NRM, CCDC69, ORMDL3, SGMS2, DNAJC16, FSCN1, ZRANB1, MAP3K14, CIRBP, SPDL1, KIF11, GXYLT1, CACNA2D1, UGGT2, IPO5, COXFA4L2, SLC15A4, EIF4E3, FSD2, POLL, MBNL2, CENPM, MGST2, DUSP26, ZNF133, TANC2, CDK9, ADAMTS9, ZC3H10, RAP1GAP2, AGAP1, MEGF6, UTP23, CCDC80, CIP2A, PSTPIP1, NUDT13, KIRREL2, CALM3, MTCH1, ESM1, DLG1, ADAMTS14, POPDC3, DMAP1, GPX7, EIF3D, TECRL, PHRF1, BIN3, STC1, GABARAPL1, ZZEF1, STX3, PLK1, MFAP2, ARSA, ZBTB7A, PCMTD1, NDC80, TMCC3, PSKH1, SNRPN, CCDC142, CCR10, INCENP, IGSF1, APC, HAPLN3, CLIP4, RORA, MPHOSPH8, TBX1, CDC25A, SYNE4, TANGO2, PRSS22, MSANTD4, MBOAT2, OSCP1, PPARD, LONP2, PTGFRN, EIF2B3, TGFB3, LAMTOR3, MRPS18B, DEPDC1, DCN, RANBP10, CENPU, SKA2, MCAM, RFFL, EXOC3L4, CHAF1A, KDELR1, TUBGCP3, SYNE2, MCM2, DDX27, PARP6, METRNL, CADM3, SNRNP35, SPAG11B, NFX1, FADS1, FKBP10, SCN2B, RHCG, HJURP, CCDC107, CPXM1, CBR4, EYA1, UGP2, FNTA, IL13RA2, SUPT6H, GLB1, COL4A4, ADAM12, TOB2, UBE4A, ALDH6A1, KIF14, PSAT1, PDCD11, CD109, MYBL2, PROS1, CHODL, GDI2, SSX2IP, DLL1, TLN2, SSTR3, C2CD4D, ECRG4, LRRC17, SLMAP, SORBS1, SMARCAD1, SCN1A, MFAP5, SH3D19, RRP1, ZGPAT, BACH2, POGLUT2, ATP2B3, XPOT, DEPP1, COL12A1, PSMD12, ANGPT1, GPS1, GALC, SMARCC2, HDAC4, CEBPD, MGST1, LSMEM1, CTDSPL, TMEM129, NKAIN1, RECK, CST6, DDR2, MDFIC, CHEK2, PER1, CYP39A1, KLHDC8B, WDR45, PXK, FBN2, MMP15, FAT4, SYT7, TNNT2, OSBPL2, ZKSCAN1, NHSL2, P3H3, EML1, TSLIG3C, CYP27A1, KNTC1, COL6A3, SAMD12, ATG2A, ITGB3, FOLR1, WIPF1, TIGD7, INSIG1, TTC23, NECTIN1, ATP1B4, NIBAN1, TIPE1, PNPO, RORC, MCM4, COX7A2, PSME4, ABHD18, PCDH15, CHMP1A, DLD, ZC3H12A, RNF112, TMEM65, MCM3, EXTL1, IFNGR2, ETFA, SLC41A3, CDC42EP3, MRTFA, CDCA7L, S100A2, KAT7, ZNF648, ESPL1, FAM149A, USP4, MTMR14, SERPINB6, CLPTM1, MYOF, CTDP1, DAZAP2, EMD, ADIPOR2, HSF4, APOD, ZNF524, SLC35F6, SLITRK5, GCK, RAB11FIP5, ATN1, FCGBP, RNLS, PXDC1, HSPBAP1, RNF166, IGHMBP2, DAXX, CLEC11A, SACK1G, RBKS, SMPDL3A, ABCA5, ZSCAN12, DBP, DDX54, LENG1, CKS2, TMCC2, SLC1A4, SEC13, KRTCAP2, GPR19, LRRC58, OSBPL10, SNX7, TECPR1, LOXL2, PMS2, RASSF10, FSD1L, ARSJ, MPG, RNFT2, CBR3, PPM1G, GUCY1A1, FGFRL1, SIRT2, EHD1, SERP2, MPHOSPH9, ABCA6, PIGZ, TFRC, LTBP1, ACAT2, MDFI, BAG5, LGALS1, NR6A1, TCFL5, TP53I11, CFAP54, GRWD1, URB2, CKS1B, NENF, LAMP1, LUM, KCNK3, LXN, SYPL2, LCMT2, EMC3, TCF19, MLLT1, FBN1, ZMIZ1, YTHDF1, HACD1, SRPX, PRICKLE1, SYNGR1, CPSF1, PRCP, FRY, RASSF2, NLN, TXNL1, TTLL11, VCF1, CKAP4, RBM17, AMOT, ING1, TUBB2B, ERMP1, GOLGA1, ZC3H18, GTF3C4, CERCAM, RAB12, MPP1, SLC49A4, PLXND1, DPH2, TAF12, DLC1, NXNL1, DNAJC5, NAA40, UBXN1, OSER1, CORO6, PATL1, ASPN, ARMCX5, GCOM1, ELK3, ZNF789, ZNF358, IRS2, LSM12, BEST3, C22orf23, MAP2K5, PCLAF, ROBO1, UNC5A, NOL3, BORA, PHF21B, SRP68, NOC2L, ANKRD33B, DYM, RMP64, CHD7, TADA2B, TRIM11, ZNF526, FUCA2, DNAJB12, GABARAP, HOMER1, MTSS2, ADAMTSL3, NPC2, PARP3, UCHL1, ANGPTL1, SPPL2B, SLC2A10, PSMD8, PSMD7, NANS, SHISA4, SYNPO, SQSTM1, SDF4, PRND, EIF2B2, SLC25A28, CIB1, ASB14, ACP2, SEC24A, SLC43A2, FKBP11, WDR74, TMEM132A, MAPKAPK2, MEF2C, INSR, LHFPL2, PDE4C, PRR32, TBC1D22A, C1orf115, PROM1, MRPS18A, ABHD2, SERHL2, KCTD16, RPL3L, NADK, CD9, LAMA4, ARF5, RCN3, IRX3, HUS1, ADIRF, SLC38A3, DHX16, ARRDC3, DBNDD2, CEP19, INPP5E, TOR1A, PDE1A, LVRN, BAG2, C5orf22, YIF1A, HOMER3, YBX3, DYRK1A, TMEM201, LTAP1, FGF21, MEOX1, CCNB2, ZFP69B, CPED1, SLC5A6, TAFA5, REM2, LMBR1L, EXO1, DNTTIP2, CNN1, HMGCS1, CCN2, SERPINE1, TBL3, QTGAL, PYROXD2, TMEM238, FIGNL1, MELK, ZNF649, ZNF746, KIF15, CCDC6, OGN, DNAJB4, FOXK2, P4HB, AFF1, DLK1, TBC1D17, FRRS1, DAB2, PSMF1, LPIN3, SGMS1, ARMC12, KEAP1, DYNLL2, TRNAU1AP, SBNO2, HAGH, RFTN2, RNMT, ATP5F1A, ITGA10, AEN, HMMR, RAD51AP1, ADA2, TMEM123, ARFGAP1, DTX2, MSC, CALCOCO2, RUNX1, SLC25A29, AP1G2, PDGFD, SCARB1, APOE, ASB9, ECT2, TMEM45A, KERA, ZNF367, COG1, DDX41, OVCA2, MATN2, IL4I1, PLEKHH3, ARVCF, SLC9A8, GALP, LUZP1, FBXO32, EPDR1, S100A11, WBP11, ARMCX2, PRKRA, EIF4H, GSE1

Column: 12863_2021_984_MOESM2_ESM.xlsx-D0VSM1-Unnamed_1
Genes (317): GZMB, SEMA3A, SLC16A5, NAV2, ADAMTSL3, RRP12, ZNF358, UBE2QL1, KLHL40, EN2, MON1A, MSS51, PHTF2, CAMKK1, C10orf71, EXOC6, PDK3, MAPKAPK2, ATF4, SYNPO, HOMER3, SLITRK6, RGR, HMGCS1, MCM5, GPX3, IGSF1, MVK, UNC5CL, ANKRD13B, ABCA8, RNPEPL1, KIF15, TSPO2, HADHB, PRR32, RAPGEF1, MMP23B, MAPT, SLC25A34, PGAM2, NIM1K, E2F1, LVRN, ENPEP, CDCA7, CHN2, CDT1, NQO1, ADAMTS1, ARHGAP36, TMEM135, CPZ, PPL, FBN2, HCN2, ZNF568, ACSL1, INSYN1, ENO3, ZNF683, KLHL30, RASGEF1C, SERPINE1, HBB, TCF19, FAIM2, KCNQ4, SPRY3, CAMK2G, PRRX1, HOXC10, USH1C, BMP2K, FST, LRRC38, CKAP2, RAB9B, CLIP4, ALPK3, ASPA, MMP25, NCEH1, ACTN3, SOX8, SLC26A6, GKAP1, MLXIP, ZNF598, FBXO31, BBS2, RIMKLA, ASS1, RRP9, CKM, PCLAF, ANGPTL4, PRF1, MYBPC2, MAP3K14, FREM2, DAPK3, MTSS1, FEM1A, B3GALT1, POLE, NANOS1, DHCR24, TMEM109, NOL3, SRXN1, ABCF2, ZNF106, PHKA1, MANEAL, OGN, LRFN3, GTSE1, FANCA, SGPL1, BNIP3, SLC6A13, TNN, ART5, SEC16B, PLA2G7, AEN, HIRA, RNF157, HAPLN4, CA3, NR4A1, PM20D2, RETSAT, F3, GPR157, KBTBD8, PSMD11, PPM1J, RRP8, MMAB, NFE2L2, FBXW4, CYP2B6, MICAL2, CRY2, MCM2, FABP3, VWA7, DBNDD2, RAP1GAP2, EBP, PGM1, COQ5, IFNGR2, ARSD, ST6GALNAC6, PAQR3, C1QTNF6, CLU, RETREG1, ZNF853, ACSL3, ILRUN, POSTN, ZNF469, FGF10, LZTS1, STK40, NT5E, LONRF3, CPT1B, MBOAT2, STARD4, ASPN, MCM4, LSS, ATP1B4, COL4A5, GALNT5, CMC2, CCDC71L, PFKM, TNFRSF12A, ITGB1BP2, MTUS2, ABRA, ATAD2, CD8A, RRP1B, ADAMTS20, LRIG2, SC5D, BEST3, KCNE5, ARC, NRAP, MSMO1, MOB2, SLC46A3, MYBL2, NACC2, ALDOA, PLIN5, INSIG1, TIAM1, SESN3, ATP2B3, DDO, METRNL, RBM20, COX7A2, COL22A1, CDCA7L, MYO16, ALAS2, SLC6A12, ABCC9, ATP2A1, CHODL, PPP1R14C, PLEC, LRTM1, TPD52L1, MISP3, UBE2D4, KAZALD1, OPTN, UHRF1, TNIK, RCAN1, TFRC, BEGAIN, YBX3, GPI, RRAD, COMP, EMG1, PER2, SLC40A1, BDH1, DUSP10, CHD7, WFS1, BPGM, SFRP2, MCM3, ASB2, KIF20B, PDZRN4, FOXO4, LIMK1, CPT2, C2CD5, FKBP10, FSTL3, GLCE, NKAIN1, SHISAL2A, KIFC1, KCNN3, AFG1L, TOP2A, DECR2, ADARB1, PRSS35, ADAMTS19, UBXN1, TCAF1, CIPC, SMYD2, ME1, WNK2, ACADL, BTBD6, GID4, HSDL2, TMEM266, LIN7B, PYGM, MYL10, DUSP8, INPP5B, POLH, CYP51A1, TLCD2, RRS1, PRRT4, IMPA2, ADGRB1, NR4A3, VAPA, MEST, PDE4C, CSRP1, DHRS7C, KCNT1, C11orf96, CCL5, TSPAN9, AHSP, KCNC1, ZNF219, MEIS1, PDE4B, SORBS1, CD9, CMYA5, TESK1, SHISA4, KCNN1, NFIL3, DDIT4L, MBD3, PDZD9, C3, CILP2

Column: 12863_2021_984_MOESM2_ESM.xlsx-D0VSM2-Unnamed_1
Genes (513): OPTN, ATP5MC3, COX7A2, PDCD1LG2, HSF4, RPLP2, PLCB2, GPRC5C, RASAL3, RUBCN, SUSD1, PNPLA2, MYOM3, ITGAX, COQ7, ATF4, MAST4, ANGPT2, PRRX1, CXXC5, UQCRQ, ECH1, ASPNAT, RBFOX2, DHCR24, SORCS2, PIM1, RESF1, CYP51A1, PRSS27, C3orf18, NCF2, PHTF2, NDUFA11, GPR171, RFXANK, MSS51, OXNAD1, FHIT, PIK3AP1, CLU, PPP2R3B, MYO1G, GSN, SAMD9, LIPG, ACSL1, PAQR3, EIF4EBP3, NPNT, SIX1, AS3MT, CD3G, HADHA, PDK3, DST, MEST, CD8A, TFRC, KCNQ4, ETFB, PITX2, ARL14EP, CLIP4, C4A, TRAP1, C3, MYH8, RRAD, CISH, G0S2, RGS14, ACADS, RETREG1, PLAC8, NDUFS2, RRP9, TMCC2, CEP350, PHIP, FGFRL1, CCDC69, OBSL1, RAC2, CDCA7L, CCDC71L, FILIP1, C2, IGSF1, IL2RB, HBEGF, CD48, MSR1, CHD9, BAZ1A, CAV3, MS4A1, MYLK4, F13A1, MBOAT2, SORBS1, RASGEF1B, C1S, TTYH2, CTSW, TIMM44, TNFRSF11A, PLEKHH3, MDN1, CSRNP1, PRR32, CD53, LARS2, RUNX3, CCDC186, SPAG8, HRH1, CD84, SYNM, TPD52L1, TNFRSF12A, HOXA4, CYP2B6, TNFSF13B, PPM1B, MSMO1, TMEM150A, NABP1, FBF1, CFI, SH3RF2, ARPP21, ACADL, ITK, AFF4, INHA, NPTX2, P3H4, RASIP1, NR6A1, TLCD2, DOCK2, DENND3, FMO2, CD52, NAPEPLD, DTNB, PREX1, TP73, NKG7, SDHA, SLC4A10, STARD4, TET2, DELE1, CTIF, KCNC1, RHOH, MASP1, MYL3, PLA2G7, NIN, BARX2, IGSF9B, CASQ2, TSPO2, STRBP, ZNF469, DDO, LDHB, GPNMB, PPL, CSF1R, VCPIP1, HSDL2, COQ5, KCNB1, ADGRB1, SRL, MTFP1, PRF1, ACO2, GDE1, WWP1, CD9, CCR1, SLC16A6, ANKRD9, ABCB8, MDH1, RASGRF2, ABHD11, ZNF106, SERHL2, FZD10, HDHD5, BIRC3, CSF2RB, GCK, BDP1, LCP1, PDZRN4, ERAP1, S100A2, WDR1, LGR5, TEX9, BPGM, ACAA2, DENND2D, WFS1, PIK3CG, AGO2, NFKBIZ, ARHGAP36, RETSAT, ATXN1, SHISAL2A, CDK18, CPT1B, ZNF683, CAVIN4, C22orf23, PTPMT1, CST7, MAP3K2, XCL1, PPM1J, CCR5, MAGED1, SIM1, SMYD2, ENHO, WNT11, SIRT3, ST3GAL1, LZTS1, TLR4, TMEM143, CDADC1, NUDT19, KCNE5, HOXA7, CD163, TNN, DHCR7, KLHDC8B, PITPNC1, MIB1, TSPAN7, C4BPA, MDM4, TMEM220, ERAP2, CEP85L, LMBRD2, SLA, CILP2, RICTOR, CARD19, IL1RAP, UNC5CL, IGDCC4, P2RY12, ACOT4, CPLX1, MIPEP, ETFDH, UHMK1, CD86, SLC20A1, IMMT, RASAL2, MGA, SLC19A2, SLC6A13, DNMT3A, NIM1K, LOXL1, NDUFA6, FMO1, NDUFV1, MDH2, SEMA5A, PPP1R12A, SERPINE1, GNB4, CD38, PITRM1, RGMA, BCL2L11, MYCBP2, PREX2, FOXO6, PPP1R3A, GIMAP7, PLIN5, PTPRC, RBP1, ADORA3, NCKAP1L, DMPK, KMT2A, ABL2, HMCN1, TGM3, ST8SIA4, CSF3R, PAPPA, GNAQ, FRY, INSIG1, DHRS4, PHC3, FXYD2, ZIC1, LRRC38, SRGN, ARHGAP15, ELK4, LGALS1, SLC11A1, GRM2, NR4A3, PIK3CD, SLC6A12, ITPR2, SLC26A6, CAPN6, PITX3, ATP8A1, PRSS35, PTPRJ, ABCA1, ME1, CREB5, MT-ND6, TRAPPC6A, SMTNL2, DCAKD, DDAH1, LRRC26, RAB8B, HADHB, TMEM198, PTBP3, KCTD4, ANKRD1, ACHE, MMAB, ITGA1, SYNPO, ETFA, RAB9B, TBX21, SLC39A10, CMYA5, SYK, ASB14, MVK, SLAMF7, FSCN2, TEAD1, SNTB2, ADGRE1, CNTFR, BMP2K, KIRREL2, GFI1, FABP3, HOXA3, C5AR1, CCR2, CD226, BAG2, SBK3, CD8B, TRAT1, AXIN2, ARHGEF37, CD3D, FBLIM1, LY9, PPP1R3D, ARHGEF16, PLCD3, ARHGAP30, TXNRD2, SLC20A2, IBA57, KBTBD8, NUFIP2, CYBB, COMP, LONRF3, ABRA, EVI2B, GKAP1, MICOS13, CLIP1, MMP23B, MRC1, TTBK2, ATP5ME, IKZF1, CIPC, BOK, TNFRSF19, C1R, FLNC, KLRK1, ECHDC2, PLEKHA2, CCL19, ACSF3, ABHD2, TUFM, ANPEP, ACADVL, SYCP2, IQSEC3, ACTC1, TP53INP2, DLGAP3, CRYBG3, F3, ADGRG6, RABEP2, DOCK10, POLH, HLA-DOA, PER2, ATXN10, NRIP1, SLC4A3, PTGES2, CYTIP, SLC16A5, KLK1, KLHDC3, LCK, PRKRA, FAM199X, CPT2, PTGER4, EBP, PHKA1, RORA, SLC5A3, DUSP8, RNF115, LIFR, SH2D1A, GATA3, NRAP, NDUFA10, CCL26, ITGB1BP2, PLXNC1, BEGAIN, SHISA2, PURB, ATP6V0A1, GMPR, LCP2, MSRB1, PTAR1, PIK3C2A, NEMF, N4BP2, COQ8A, VWA7, NDUFC2, SMG1, UBASH3A, RAP1GAP2, TMEM278, ADCY7, CACNG6, SRPK3, LAPTM4B, ST8SIA2, IKZF3, LPCAT3, GZMB, CD3E, ITPR1, FYB1, ATP5F1A, FOXD3, MTUS2, ZAP70, PDE4B, DGKH, NFIL3, DMXL1, EOMES, RTN4RL1, TUSC1, MAFA, CHN2, C21orf91, RNF150, PYGO1, UQCRC1, CECR2, KCNC4, SELL, SAMSN1, CARD11, ADAMTS19, UQCC6, MMP27
